Paper: PMC8970806
Gene lists read by software from the paper's tables and supplementary files (Rummagene). Names were converted to human gene symbols, whatever the organism studied; row order is not kept.

Column: OMCL2022-7192060.nxml--Gene
Caption: from a single population from the little yellow Han plain area in East Asia. **Table 2**  The top ten CpG with the highest differential expressionSOX6RBM33IGRMYO1DKCNMA1NDRG1GALNT2
Genes (6): GALNT2 KCNMA1 MYO1D NDRG1 RBM33 SOX6
